Source: Rummagene, which extracts columns of genes from supplementary tables. Genes are given as human symbols even where the study used another organism, and not in the table's order.

Genes (251): TARS1, SAMTOR, BICRAL, SRPX2, RANBP2, CLEC12B, NMT2, CFAP44, CCDC194, INPP5D, RPGRIP1L, ZNF385D, PLCL1, FRMD4A, LOC102723502, AVL9, C19orf44, HNRNPK, TRPC1, GATAD1, PEX3, OR4E1, LYRM7, SERP1, MAGED4, C14orf93, ZNF835, BAG5, TAB2, CDK6, RPAP3, GFOD1, RNF115, LRRC7, TMC6, BID, IGSF11, ZNF207, PRDM5, TMCC1, CD300E, ARMC2, MTMR2, ACAD11, UBN2, CREB3L2, DDX3Y, ZDHHC14, GPR137C, RPS6KC1, HYCC2, SANBR, MYPN, SIKE1, ZNF678, FGD4, CLPB, NCAPD3, FRAS1, PRLR, KAT2B, RPL30, DIDO1, POLA1, ABHD3, OR4F15, ACOT13, ATAD2, DIP2B, ACSS3, C2CD2, EPHA6, BTD, JMJD1C, PAQR9, COX18, PSME3, LPXN, HNRNPF, ZNF106, RWDD2A, SEL1L, TLCD4-RWDD3, ADAMTS17, PARP4, POLR1D, MLLT10, CTDSPL, DCLRE1C, JMY, NEDD4, AGL, CYB5D1, THAP9, PALS2, SLC8A1, ANXA11, NELL2, DCDC2C, FBXO40, RGS3, BIRC3, ONECUT1, LIAS, CCDC117, PHF6, POLR3G, IL33R, OR51F1, BNC2, PEX5L, C1S, DCLK1, AKAP7, DGKB, TNFRSF9, BNIP1, LEPROT, MMP8, GPR157, SNAPC3, ZMYND8, SLC25A37, RAB22A, PDE10A, GPR87, TFDP2, MEF2A, PCDH9, VPS13B, RPGR, SGCD, CNTLN, ZNF426, MMS22L, OR6C4, DDIT4, STX17, NEGR1, RNPEPL1, PLEKHM3, KCNG4, RNF138, NEK10, ENAH, TMEM117, CD28, ZNF177, KIAA1328, PHKB, HRH1, RIC1, GRK7, CENPV, CHMP2B, PTGDR, PPM1E, ZC3H14, MAGED4B, ROR1, SMAD2, BICC1, SACM1L, TMUB2, LOX, FPGT, CCNT2, AKAP11, UBE3B, RIF1, ZDHHC20, TBC1D1, ARHGEF3, POTEC, SATB1, SNX2, ARL6, SECISBP2L, PCOLCE2, PLOD2, ATP7A, ETNK1, EPG5, GLYATL3, KIAA0753, PTPN20, RALGAPA1, GPC4, CASP3, PHF3, MSL1, TFRC, LOC100288966, EHD4, ZNF891, CCNYL1, NPC1, ALG6, MYO3A, MGAT1, TACR3, LOC122319436, SPO11, CBLB, CNST, DNAH5, PARPBP, UTP6, OSTM1, THRB, MON1B, SLC12A5, PRUNE2, GRIA4, NOM1, STAM2, CCN3, TBC1D4, MTA3, ECM2, SLCO4C1, CMYA5, EYS, DSG2, RPP30, KCNN2, SLC35F4, CMC2, DNAH12, LSAMP, FLRT2, GABRG1, FOXN3, SAP30L, EEF1AKMT2, DNAH6, NAA16, VWC2L, PELP1, OR6C6, PKD2, PSPH, METTL24, UBTD2, POTEB3, SGCE, MYH15, PGBD1, TFPI2, TMTC2, MED12L
Column: 42003_2022_3927_MOESM5_ESM.xlsx-Sheet1-Unnamed_1
Caption: KP6 created 98 U-to-C editing off-target sites in HEK**2**  Supplementary Data 2

Paper: PMC9478123
